Paper: PMC7559528
Source: Rummagene, which extracts columns of genes from supplementary tables. Genes are given as human symbols even where the study used another organism, and not in the table's order.

Column: pharmaceuticals-13-00257.nxml--Baseline_Characteristics; pharmaceuticals-13-00257.nxml--Genetic_Variants
Genes (5): ADAMTS9, CETP, ARMS2, CFH, C3
